Paper: PMC11375027
Gene lists read by software from the paper's tables and supplementary files (Rummagene). Names were converted to human gene symbols, whatever the organism studied; row order is not kept.

Column: CCR3-12-e9412.nxml-TABLE_1-Gene
Genes (12): B2M BCL10 BRAF CARD11 CD274 FAS GNA13 ID3 NOTCH1 ROS1 SGK1 TET2
